Paper: PMC7655528
Gene lists read by software from the paper's tables and supplementary files (Rummagene). Names were converted to human gene symbols, whatever the organism studied; row order is not kept.

Column: v1.xml-Table_2-SLC
Genes (30): SLC1A6, SLC1A7, SLC6A14, SLC1A1, SLC6A18, SLC7A3, SLC36A2, SLC38A1, SLC38A5, SLC36A1, SLC7A4, SLC6A5, SLC16A10, SLC1A5, SLC36A4, SLC6A15, SLC38A3, SLC1A3, SLC38A8, SLC38A4, SLC43A2, SLC6A6, SLC38A10, SLC6A19, SLC7A1, SLC1A4, SLC6A17, SLC1A2, SLC6A20, SLC38A2
